Gene lists read by software from the paper's tables and supplementary files (Rummagene). Names were converted to human gene symbols, whatever the organism studied; row order is not kept.

Genes (5): CD82, IFI27, MT-CO2, PEBP1, SUMO1
Column: mmc2.xlsx-Table_S6_Enriched_and_validate-Unnamed_2
Caption: Supplementary data 2Table S1: The score of all essential trigger terms. Table S2: The score of breast cancer essential trigger terms. Table S3: The score of ovarian cancer essential trigger terms. Table S4: The score of pancreatic cancer essential trigger terms. Table S5: The score of potential essential genes in colon cancer. Table S6: Enriched and validated SL pairs. Table S7: Cell viability assay

Paper: PMC9519430
